Paper: PMC12332925 (part 1 of 2)
Gene lists read by software from the paper's tables and supplementary files (Rummagene). Names were converted to human gene symbols, whatever the organism studied; row order is not kept.

Column: BLOODA_ADV-2025-016002-mmc3.xlsx-fusions_filtered_x-Gene_1_symbol_5end_fusion_partner
Genes (31): IGK, SELENON, BCL6, MYC, FOXP1, NAP1L1, BACH2, WWOX, ETV6, CTCF, TPT1, BCL11A, SYNE3, RNF213, RAB8B, BCL2, GPCPD1, PARP1, IKZF3, PSAP, ARHGEF1, PPP1CB, CIITA, VMP1, BMF, PGGHG, PAX5, LARP4B, IKZF1, EBF1, EEF1A1

Column: BLOODA_ADV-2025-016002-mmc3.xlsx-fusions_filtered_x-Gene_2_symbol_3end_fusion_partner; BLOODA_ADV-2025-016002-mmc3.xlsx-fusions_filtered_x-Gene_2_id_3end_fusion_partner
Genes (23): BCL6, SRRM2, GLG1, CCDC117, CNPY2, CCDC88C, RAB8B, SBF2, CDKN1B, RHOH, BACH2, MYC, PAX5, BCL2, TAF15, EBF1, RBBP4, ARF6, CTNNA1, IFI16, FOXP1, ETV6, KLF8

Column: BLOODA_ADV-2025-016002-mmc3.xlsx-fusions_filtered_x-Gene_1_id_5end_fusion_partner
Genes (30): IKZF1, LARP4B, FOXP1, SYNE3, ETV6, WWOX, BACH2, CIITA, RNF213, BCL11A, RAB8B, PGGHG, BCL6, VMP1, EEF1A1, GPCPD1, PARP1, IKZF3, ARHGEF1, CTCF, TPT1, EBF1, PPP1CB, MYC, PAX5, PSAP, NAP1L1, BMF, SELENON, BCL2

Column: BLOODA_ADV-2025-016002-mmc5.xlsx-maf_snv_data-Hugo_Symbol; BLOODA_ADV-2025-016002-mmc5.xlsx-maf_snv_data-SYMBOL
Genes (1643): PLIN4, ZFYVE26, MATK, EIF2A, ARHGEF11, TESK2, INPP5E, LAMB4, CDC73, TACC2, NFKBIL1, GTF3C4, ABL1, ANKRD34B, FBXO38, MPEG1, SAMD9, MYO1G, NPY5R, STIL, B2M, KLHL6, MRPL44, COL12A1, SEC23IP, UMOD, BPIFB6, DNAH5, ORMDL1, GOLGB1, PRKN, CNGA2, ADAM9, PIM2, KLHL17, NCK1, KIF3C, PRP4K, C6orf89, TMEM132D, FCHSD1, PTPN21, NFKBIB, H3C13, SYNM, DDX49, FNTB, TENM4, SKIC2, EPN1, TRIM38, HR, NBEAL2, NME7, CD93, TIGIT, ZNF837, FBXO15, USP17L7, IKZF1, C1orf56, EVC2, MAOA, ITPKB, PKNOX2, DHX29, CD40, EML6, SCML2, KRI1, ICAM3, LRP1, ADCY3, GALNT9, FOXD4L4, SHANK3, FLNC, TWNK, ITIH4, NOXA1, TUBA8, MTM1, PTER, FIGNL1, PLCD3, CLDN23, OR51T1, SH3TC2, GRIN3B, LPA, ANKLE1, NEFL, STX4, DDI2, SEC16A, PLEKHH3, SIT1, HM13, ZNF561, HSPB8, KCP, GPR34, PCDH11X, C3orf80, KANK4, ODAD4, GEMIN8, BCL10, ACSM1, OTOP2, ZNF644, TAF6, CBLN1, FILIP1L, F2R, RALGAPB, CDK20, GAB3, MID1, URB1, BMPR1B, TIGD4, STAG3, FIGN, TEK, KLHDC7B, TCAF1, RRAGB, NPTX2, BMP2, MPRIP, CCND3, RBPMS, ESX1, ZNF451, RBM47, OR56A3, PCDHA7, TRIM71, IRAK1, BARX1, ZNF624, PRRC2B, ZBTB17, KCNS1, P2RY6, OLFML1, TOX, TEX55, LHFPL5, ZNF780B, SCUBE1, INTS2, SLC22A6, NCAN, ABCB4, GRIN2C, KIF6, ATG3, GATC, RBMXL3, LCE5A, MUCL3, PCDHA13, CD80, DAAM2, SOX17, LRP4, ZNF696, ADAM28, SYNJ2, PPP1R9B, TREM2, ZNF182, SLC22A1, DQX1, SLC26A3, VCPIP1, TNF, GNA11, CASS4, PTEN, PCNX2, TANC2, SASH3, MCM3AP, ABCF3, PCDHA12, ZEB2, NEK8, ETV1, DLG2, KIAA1210, ROR2, THBS4, TSHZ2, ZHX1, CNGB3, RAET1G, HOXD1, KIAA1549, PRMT1, PKP4, SETD1B, CCM2, PADI2, SMO, MID2, SLC2A4, SLC27A1, NOTCH1, FAM120A, CCR7, H4C16, UGT3A2, WASHC5, SLC29A3, L3MBTL3, SLC4A2, KLHL14, HERC2, HSD17B3, KIF9, TMEM131L, NAA80, RC3H2, NOTCH2, NFE2L2, ATP4A, FAAP24, TMEM135, ATP2C1, LY75, MYD88, AP1M2, CHRM5, FRMPD4, NOL9, SLC34A3, SLC25A11, GCLC, MGAM2, DEDD, PCOLCE2, ADGRL4, CLSTN1, WT1, VMP1, MTMR7, GRHPR, DTNB, KCNT2, MPND, STK17A, CDH23, GNL3L, PGBD4, TBL1X, TP63, ZNF324, PPP6R2, LFNG, BRCA2, CRYBG1, SGPP1, SLC38A11, APOB, SEC24C, SP2, AFF2, PDCD2, ACOT12, MRPL45, FASTK, ART3, STAP2, EP300, MUC12, TET2, KRT6B, CEP170, XPO1, FCGRT, RPRM, NRAS, PXDNL, GNAI2, NDST4, SECISBP2, RUVBL2, RGL2, ZNF618, LTN1, ZNF556, KMT2D, SCUBE2, ACTB, SUPV3L1, ZBTB16, RBIS, KCNJ15, ANO8, AGAP3, CD68, INO80D, SURF2, ITFG2, CHAC1, PIK3CA, MAD1L1, PIEZO2, RHBDF1, CFAP46, POU6F2, TMEM115, CCT7, ZNF462, SLC52A3, OR4Q2, FSTL4, SF3B1, PTGFRN, SBK1, EDN1, DOCK8, POMGNT2, CHRNB3, TENM3, ST8SIA1, SPOP, CD1D, A2M, CSF1, CLDN2, AXIN2, TAS1R3, CD4, H2BC12, GID8, VPS52, RIPPLY3, UBQLN1, N4BP2, KLHL23, ALDH8A1, ABHD6, LEF1, KLHDC10, ATP2B1, ALPK2, SLC68A1, AGTPBP1, ZBTB47, TBL1XR1, PXDN, MYC, PLK1, KIFC1, MAPK8IP3, PPARGC1A, LEPROT, ATP1B4, FLT3, BRAF, SLC5A1, ERCC6L2, TBC1D32, TEX9, ZEB1, ALDH4A1, SGK1, CREBBP, DBNDD2, IGLL5, CCDC22, PRAM1, STARD8, LIPE, PLEKHG4B, CBL, RHOA, SEZ6L, GANC, CADPS2, SRI, ERBB4, ATRX, MAL2, SLC16A10, TAF1L, GTPBP4, ABCB6, KIAA1958, EXOC1, RPGRIP1, RAG2, XKR6, PCBP4, PTPRD, DXO, LRIG1, SLC1A5, PDHA1, PKHD1, DNMT1, KDM5C, LEFTY1, PRSS36, KCNJ8, PRUNE2, IRS4, PRPF8, PCDHGB1, COL11A2, HS6ST2, FBXO17, NFKBIE, DNAH10, MARK2, NDOR1, CHD7, IGSF8, FAF1, ALPL, MFSD11, PGCKA1, OR2A25, PPP1R3A, SNED1, PRAG1, ZNF512B, CLASP2, GRIA2, CHN2, MGAT1, KDM3B, DAG1, GGT5, TAF1, ZNF746, GRM6, TRPC4, FZD6, ANKS1A, C6orf15, THOC6, CLVS2, ARHGAP33, FCRL3, BLTP2, OR1S2, SPMIP4, C8orf74, MINDY4B, TUBGCP6, TOPBP1, GMCL2, AVL9, ATP1A4, SPTBN1, SLC27A6, GFI1B, CSRNP2, LRRTM2, DNAH12, DLG3, TNFRSF14, ZMIZ2, DLX5, SMARCA4, POMT1, CHRND, ATP10D, PARM1, VPS13B, RAMACL, USP13, PRKCB, HRNR, C3, HOXC13, IQSEC2, C1QL3, SOX7, LCK, ZNF318, CNTRL, ADAMTS5, KLF1, PCDHA11, OR1D2, FOXL2, RAD50, MPP3, SLC25A43, LATS2, USP42, MRPS18A, TERT, COL25A1, ZNF335, H2BC4, ARHGEF6, KIT, SLC45A2, WDFY3, NDN, EPHA10, MAGEF1, OR52J3, CASP8AP2, KCNH1, LRRIQ1, OAF, MYO15B, PIK3R1, EGF, ZBTB2, DKK4, DNAI1, FYN, HEPH, TPM1, ENTPD8, CEP72, COL5A1, YIPF5, GATAD2A, EIF2S3B, ARID1B, C5orf22, HTRA4, CASP8, AMOTL2, GRIN2D, APC, KLHL21, LAMP1, DHRS13, B3GNT9, BICC1, TAF4B, MCPH1, RINT1, ZKSCAN2, SLX4, THSD7A, KRT86, LIMCH1, PDGFRA, MAP3K1, NPY2R, CD200R1L, PLA2G4F, HLA-DMB, ID3, IL17RC, UNC50, RXFP3, ATP13A5, KMT2C, AGPAT3, DPYSL4, TSHZ3, AFAP1, GRIN1, CERS4, STAG1, LRRN4, LOXL4, CIITA, TBCK, ENPP1, COL10A1, FANCE, TNK2, ABCC5, BAP1, PABPC1, CD86, PPP1R3B, ICE1, FSD1, MYOC, RUNX1, TSPO2, FAM47C, FAM47A, RNFT1, FBXL4, HSPA12B, PLAT, FOXC1, CDH8, ALDH18A1, PRMT5, EMC2, ARAP1, ZNF536, CEP112, PDE4B, ASXL2, OTUB2, OR6K3, DDX31, STK32C, IGSF9B, MPL, USP49, SENP7, NUDT22, SPIRE2, HUWE1, ARID5B, KNDC1, SPIDR, GPR153, DEPDC5, MESP1, SACK1H, PHKA2, LRRC53, FZD3, SPDYE6, TACC3, HLA-DQA2, PIGK, PLEKHG3, CNOT11, BIRC3, MSH6, JAK1, STC1, ESYT3, MEIOSIN, PATJ, C22orf23, NT5DC1, SLC38A9, ERBB2, DCC, CEBPA, OGDH, DLGAP1, MTCL2, EDRF1, KRT33B, TBCEL, LAMC3, HIVEP2, CALCR, RUFY2, GRIN2A, STAG2, TMEM209, KRTAP26-1, WWC1, ADGRA2, CFAP61, RELN, COL22A1, PAX5, ZFX, EBAG9, COG6, FZD10, PCYT1A, NPR3, WDR19, LTBP1, NYAP2, PTCH1, FOXD1, EML3, EMX1, GXYLT2, FKBP6, ADAT3, AP1G2, RFTN1, KIAA0586, CDH20, PCDHA3, TIGD3, SPSB3, CACNB2, RNF213, CRTC3, TPD52L3, LRP5, PRRC2C, FZD9, GABBR1, NRL, MYO1B, ASXL1, SELENOT, HLA-DPB1, ACOX3, CARD11, EFHC2, LRTM3, XYLT2, TWIST1, LYST, POP1, ZNF677, HEG1, BTBD2, JAKMIP3, SLC25A30, PLA2G4A, EMCN, RNF31, MYORG, LRBA, HTR1A, NBEAL1, KLRD1, SPAAR, CLIP1, PELI1, KCNU1, ESR1, DDAH1, GSX2, NIT2, WEE1, HNF1A, PCK2, UTP4, AFF3, TESK1, POLE, LYRM2, SLFN5, JUNB, DENND4C, KIRREL2, PPM1B, CTNND2, TRERF1, HHLA1, TMEM200C, TRIP12, PIM1, SLC7A14, RP1L1, NTM, BCL6, CPZ, NAV3, HEATR1, ANKRD42, MTIF3, BAZ2A, TMEM175, ARHGEF17, KLHL4, RAB14, MAN2B2, PRPF40B, SLC3A1, ZSCAN26, CCR5, FOXP3, ETV6, CTSF, NOX3, NLGN2, DUSP2, F8, ADAMTS19, LONRF3, FAM43A, ARHGAP36, ORC1, ARID3C, EXOC4, GARIN5B, H2AC16, ACOT11, ESPN, SLC9A1, MTCL1, CADM2, OLFM4, TCHH, BRME1, S1PR1, MUC22, EBF1, SPEG, ASH1L, NUP58, PTGER1, LPO, SALL3, CHRM2, PYGB, C16orf96, TTC21A, NDUFS1, KCNA4, CNKSR3, MARCHF10, CD84, MRPS34, SATB1, SCAND3, XRN2, KDM6A, C1QTNF4, ARFGEF2, OR10AD1, CEP250, NRSN2, RDH8, NUP210, DRD4, AR, TCF15, PTPRQ, CTBP1, GLG1, FPGS, MUC4, MYRF, FAS, ZNF529, KMT2B, ZNF319, ARID2, ROS1, AP3S1, KIAA0825, ISOC1, YTHDC1, NR1H2, REL, PHF7, TCF25, MPP2, OSBPL10, SLC44A2, ASMTL, HERC3, ZNF500, NTNG1, RAD54L2, TMED8, ADAMTS18, BICD2, UBQLN3, KAT6A, LGALS9B, MTSS2, IL2RB, ARMC2, NCKAP5, NDUFV3, SIGLEC7, NLGN4X, OGFOD3, MTUS1, KLRG2, ATP7A, MAGEB16, SPTA1, PITX1, TPO, VWA5B2, MAPK10, SCARA3, OSBPL9, RFC1, POFUT3, BTG4, DAAM1, CARNS1, UPK3A, PDCD11, MUC6, ACTR1B, ZNF775, ALDH3A1, ICA1, TSKS, HARS1, MYB, GPAT4, AGL, GOLGA7, SEC24B, SHE, CNTNAP2, LGI3, CRIPTO, VPS13D, USP17L22, H2BC21, STAP1, KL, TFF2, IFT54, BTG2, EYS, RBM24, USP31, TNIP3, CHST2, ASCC2, DAZAP1, SOWAHB, TAAR5, SMAD4, HELB, BTK, HTT, PNPLA7, TRPA1, FBXL2, ARSD, PCDHGA8, PCLO, ST6GALNAC6, LAMA1, SAMTOR, RBBP6, IL13RA2, FUT5, ZNF749, PCDHB16, ZNF831, AKT1, FAM90A24, EIF3A, ATRNL1, DIP2C, DAXX, NPIPA2, FAM32A, DCAF8L2, SMARCA2, MOV10L1, NFX1, TAP1, COL7A1, PHKA1, HERC5, HES5, H2AC17, COG5, SOX4, AFDN, BHMT, MALT1, ROCK1, OR1Q1, CDCA2, SALL1, CD19, GPATCH8, DMRT2, ATF7IP, RPTOR, FREM1, UBR4, OSCAR, SOX1, CIART, FRMD7, CTNNB1, TMC1, CITED2, CACNG8, TNFAIP3, STX11, MAK, KCNJ9, TARS3, SLC12A3, SACK1A, EGFR, GLRA3, NHS, PRKCD, ZBED8, PHLDA2, DPEP2, CSMD2, NVL, TNXB, CPSF1, SLC5A11, TMX1, SOX30, ABCA2, GADD45B, RBMX2, COX18, SYS1, GABRA6, WWC3, TMEM132A, TSPYL6, PDGFRB, CD163L1, ECM1, NUP205, ARC, IGF2R, CEACAM1, MADD, PRAMEF17, TUBA3D, H1-4, TMEM14B, CCT5, PCNT, CDKL5, AIF1, CROCC, CTU2, NF1, CLTC, ATR, CCBE1, CAMTA2, ZNF786, ZFP57, STK31, MSH3, ADAMTS8, TINAG, PDZD2, CUBN, CSPP1, DCBLD2, ZNF16, CHLSN, COL6A3, DSCAML1, FKBP10, RIF1, KEL, SLITRK5, EPHB4, TENT4B, PPAN, EHMT2, CBR4, DMD, DDIAS, GRM1, CNPY3, ALDH6A1, NGEF, GNAS, ENTPD1, SLC13A4, KLF13, OR2M2, TLN1, ANKRD18B, ZNF827, PGLYRP1, CSMD3, CMTR1, MAMLD1, MYO3A, CCDC136, TOPORS, USPL1, ZC3H12D, FGD6, FREM2, CFAP36, ADRB2, TRRAP, HVCN1, CBARP, ADNP, PLXNB3, ALK, SLC6A3, IDH1, ZNF704, FOXD4L3, SCLT1, GPR101, MET, H2AC15, NOD2, BRD10, PRRT1B, SETD2, AKAP17A, LRP2BP, SF3A1, MME, SRL, FBRS, ADGRF3, CDAN1, CSF1R, UNC5D, MITF, PPP2R3C, SACS, PACS2, JADE1, ATM, PTPRT, IQSEC1, PDIA2, NSD1, AFF1, ARHGEF5, HARS2, H1-5, SLC1A3, PPP2R5E, IPMK, UBN2, TSHR, SVEP1, CFAP99, EN2, ARHGEF10, PRKDC, NAT8, ANGPTL2, KPRP, IRF2BP2, ZNF486, RAD51B, TNNI3K, PTK2B, BGN, POLD1, TSGA10, ZACN, DUSP11, ZBTB22, IRF8, HEMGN, SGSM2, NPAS4, RBM28, SERPINB13, ZNF646, CIZ1, CDC50A, PTN, RAC2, OTOP1, PCDHGA2, HEATR5B, NPIPB5, PRG4, SUSD2, NECTIN3, DKK2, GABRB1, SPTAN1, TSC1, SLC4A10, SPART, BLTP3A, LYN, SOCS1, CDKN2A, CTSB, COL4A3, AZGP1, MEF2B, MROH7, TRAF7, COQ2, SETBP1, PCDHB9, PLCG2, PDZD4, FUBP1, TUT1, NUDCD3, MAP3K14, PROSER1, SRCAP, JAK2, HTR3D, DAPK1, ADGRA3, COL13A1, RIPK4, SERPINE3, MUC2, TNRC18, SLC49A4, PNLDC1, SLC7A13, NPM1, NECAB1, MEGF6, ETFA, NCKAP1L, NLRP3, PAX1, CHSY3, PSMB7, ACTR8, PPP2R1A, SUSD5, PCYOX1L, PCDHGA7, CELSR3, GRM7, ALS2, GPR37, EPPK1, SLC9A4, KRABD3, NCOA2, AP3B1, HBP1, HELZ2, RXYLT1, OGFR, GRSF1, TNFRSF1A, POLR3B, CBLB, IKBKB, OR10C1, PRSS56, PDCD1LG2, L3MBTL4, BCR, ATN1, AKAP11, SPATA31E1, FZD1, PCBP2, NRCAM, FEZF1, PLEKHO2, ADRB1, C6orf136, DNAJC28, AXIN1, MSH2, PLAA, TSPY3, P3H2, INPP5A, HSDL2, KANSL1, KCTD17, TMEM184A, TLE1, BRCA1, SLC29A4, USP17L1, TP53BP1, CYB5D2, NUP214, EDN3, SF3A2, IFNGR1, FRMPD1, NFKBIA, ZNF804B, LRRC61, CILP2, RNF152, GPRC5D, TRPM3, RNF43, TNFRSF9, CLCN4, AZIN1, C19orf44, MED12, DDX3X, MYO3B, ESPL1, HTRA3, IGIP, IL16, MST1R, EVPL, STK11, UBR5, RET, DDHD2, SLC38A10, NF2, CYRIB, C2orf81, PHF6, IFT80, RFX1, ETS1, EXPH5, ZSWIM6, HOXA1, BTBD9, CDK13, IL6, ACD, UCN, FLCN, EIF4EBP3, DNAH1, PMS1, PLCD1, HCFC1, CCNE2, SORBS2, RB1, MDN1, ANKRD50, H2AC6, GAL3ST1, PCDHGA4, CDKN1B, PRDM1, ITGAM, FASN, BAG1, ZNF229, MRNIP, DHX38, NCBP2AS2, IRF4, GHRL, MGAT5B, RECQL4, OR4M2B, SPN, GAA, ESYT1, NFKBIZ, COL15A1, GRIA1, RGS22, EPHA2, CDHR3, FGFR3, TTLL4, FBXW10, HHIPL2, MYL7, DHX33, DRC10, TLR4, HAO2, FSCN1, UBE2A, STAB2, APBA1, TM9SF1, ZNF292, ARHGAP4, NEU4, PAPPA, NOS3, IFT122, SLITRK3, C10orf90, UVSSA, ATXN2, TMOD4, CFAP69, TAAR6, GNAQ, IL15RA, MICA, SRMS, XKR5, SPEN, SLITRK2, FFAR1, BCL11A, RYR3, CDH1, SGCB, TNN, RAD54B, GTPBP2, TRIOBP, INPP4B, PDZRN3, MPST, STK32B, EPB41, STAT3, SHROOM3, MEX3C, S1PR2, TCF12, LDLR, USP5, HECTD4, SIRPD, PBRM1, PDPR, ZNF610, NIBAN2, SERPIND1, ARHGAP18, CHMP4C, BTNL8, CD207, TOGARAM2, SMAD1, KIAA0232, M6PR, MXRA5, ACOD1, ZNF804A, TMEM47, HNRNPF, CD83, BCOR, ZNF510, GIGYF1, S1PR5, SLC12A9, FRMD1, MYOF, TCP11X2, PACSIN1, KLHL33, COL21A1, ACVR1B, HGF, YY1AP1, OR10G4, STAT6, FTSJ1, DEF6, GRID2IP, GATA1, RADIL, CUL7, FAT2, PAN3, XKR4, RFXAP, CNKSR1, ARMCX2, VAX2, TRIM37, LDOC1, ZNF521, EVA1A, GNL2, TMSB4X, HLA-DMA, STAT5A, NUP210L, SV2C, OXGR1, CACNA1B, ZNF830, MYH7B, LRRTM4, OR14A2, SPINT2, ATG4C, ADCY10, BCL2, ARID1A, FOLR2, XPNPEP2, DGCR2, CTCF, AMH, SLC20A2, BCL7A, SH3RF1, PRSS53, L1CAM, ID2, ODAD1, TCERG1L, MYCBPAP, KCTD13, PTAR1, METTL17, CFAP47, LRRC55, MRPL57, ATF6B, TOX3, LCLAT1, TSPYL5, TMC2, ICAM1, RBM15, ATP10B, SUSD1, BRINP1, ADRA1D, NID2, ARHGAP30, MTDH, UBE3D, BET1, CPXM2, CDHR1, ADGRV1, TENM2, JAKMIP1, MC1R, CEACAM16, NLGN1, DDC, CD79B, DIMT1, IRGC, SOX9, CSPG4, ELMO1, ALMS1, NSD3, CNTN5, GPR141, ENTPD4, IPO8, ACTRT1, SV2B, ZNF189, GSTM4, RHPN1, CYRIA, SPINK5, DNAJC5G, DOCK4, ADCY8, TEX15, ITGAE, FRK, KIF24, ADCYAP1R1, DNAH9, FAM186B, OR2G2, CCKBR, GTF2E1, ACSL1, AMER1, TSLIG2, MGA, NXF3, PLK5, NFE2, BRS3, RYR1, EDA, FLRT2, NOP9, PDE1C, PALM2AKAP2, PRRC2A, AACS, CFAP74, PAK5, ACAD11, CYLD, CIC, OLFM3, HSPA5, FAM174C, PTPRG, POMGNT1, GRK4, PHACTR1, CEP290, USP37, CLPX, SMG5, BCAR1, EFEMP2, TRPV5, GRIN2B, APC2, FBXO11, SPIB, HIP1R, FBXW7, AK7, SMYD3, MRPL28, INSRR, RPS6KA6, CPA2, AGPAT2, LSMEM2, RC3H1, EIF4A2, NCOR1, MEX3D, DUSP18, DCX, KLF2, RSF1, C19orf25, TUB, TENM1, CD274, FBN2, PIWIL4, NR0B1, CHRNB4, CSMD1, ARHGAP6, GATB, SLC26A4, ACAP3, DNAAF8, MRPL51, RDH12, PIK3C2A, EZH2, ARMC5, NCDN, DTD2, CRB2, VSIG4, EEFSEC, FGFR2, GPANK1, PINX1, MMP8, GSAP, SLC4A11, MBTPS2, METTL8, ZBTB9, NR3C1

Column: BLOODA_ADV-2025-016002-mmc5.xlsx-maf_snv_data-Gene
Genes (1640): PRSS53, PCDHA11, HSDL2, AFDN, PDZD2, MRPL44, RC3H1, HERC2, DDHD2, HIVEP2, TNNI3K, KLRD1, DCC, CD207, NUP210L, PLXNB3, CD1D, ANKLE1, FOXL2, IRS4, ARHGAP6, COL5A1, SOX7, SLC25A43, DBNDD2, COL13A1, USP13, KCNH1, MRPS34, MEGF6, DUSP2, TRIM71, ZNF486, NUDCD3, FAM186B, HUWE1, FLNC, DAXX, CHST2, CDHR3, FGFR2, TAP1, IGSF9B, PGBD4, SLC12A9, GNA11, SRMS, KLHL6, TREM2, LEPROT, SLC25A11, ATXN2, B2M, DAZAP1, CHRND, RBMXL3, LSMEM2, OSBPL9, SUPV3L1, TSHR, GRIA1, KDM6A, ESYT1, NDST4, ARID1B, RFXAP, PAK5, COG6, TAF4B, KCTD17, RAD51B, C6orf89, EDA, DNAAF8, MCPH1, COL6A3, NLGN4X, ATG4C, OR10AD1, LYST, BLTP3A, SPN, NRAS, CNTRL, SIRPD, PLK5, HLA-DQA2, CD83, FBN2, CPSF1, AACS, ZNF831, EEFSEC, SLC4A10, GRM7, CCM2, SALL3, ZNF510, RIPK4, MUC22, EMX1, OGFOD3, STK32B, BCOR, RAD54L2, ENTPD1, AGAP3, HS6ST2, OTUB2, ARMC2, PRRC2B, FLRT2, KIF3C, DXO, HERC5, RSF1, GXYLT2, N4BP2, TBC1D32, TRPM3, GRIN2D, PAPPA, OTOP1, PIK3R1, TMOD4, KCP, EML6, GTPBP2, FSTL4, TCERG1L, ROCK1, OR51T1, CDHR1, FANCE, COG5, ADRA1D, LTN1, C10orf90, HSD17B3, PADI2, DHX33, PLCG2, CACNB2, BMPR1B, ESX1, DDI2, RPS6KA6, DNAH10, ADGRL4, ATP2B1, MESP1, C19orf25, CLVS2, TPD52L3, RNF43, FAM90A24, CCNE2, H2AC16, MUC4, MXRA5, ZNF804A, TMEM209, EPHA2, RAMACL, MTM1, FAS, CSPG4, MAPK8IP3, PDCD11, RXFP3, PIWIL4, ACTR8, ZNF500, CYLD, TIGIT, PNPLA7, BRS3, OXGR1, ANKRD34B, CTNNB1, FAF1, A2M, HCFC1, PCOLCE2, PPP1R3A, TUBA8, OR4M2B, ZNF512B, TSGA10, NCOR1, KRTAP26-1, S1PR2, MINDY4B, STK32C, BCL6, CARNS1, BTBD9, PRDM1, SLC26A3, POU6F2, SGK1, FYN, MYB, PDHA1, SVEP1, EPPK1, SLC4A11, EXOC1, MAPK10, ZBTB47, DCBLD2, DTD2, KIAA1210, SECISBP2, SMARCA4, NPTX2, SLC45A2, CITED2, ODAD1, MTSS2, SLFN5, TRIM37, IRF8, CASS4, PDCD2, EZH2, LHFPL5, ALDH3A1, LYRM2, CHSY3, PLCD1, TEX55, NIT2, ASCC2, COQ2, DNMT1, AK7, ACSL1, FILIP1L, H3C13, TUBGCP6, SPSB3, PRKCB, ALS2, NFE2L2, GRSF1, STAT6, SMAD4, PRAM1, KMT2C, ST6GALNAC6, KLHL17, C1QL3, LRP4, SPART, TRPA1, DDX49, BRCA1, GPRC5D, PABPC1, GPR141, CRB2, ARHGAP33, TBCK, S1PR1, SLC27A6, SCAND3, SLC2A4, PTPRG, DIP2C, IRGC, ZNF189, TNFAIP3, EIF4EBP3, GTPBP4, NIBAN2, CFAP99, PCDHGA2, GNL2, PRAMEF17, RNF152, ZNF780B, ATF7IP, ESYT3, STAG2, PINX1, GEMIN8, ZMIZ2, TSPO2, PCDH11X, NDOR1, BTNL8, CFAP36, RFC1, OR1S2, CCR5, NDN, HELB, NOXA1, GATAD2A, TBL1X, JUNB, FAAP24, MALT1, CEACAM16, EN2, STAP1, KANK4, ADGRV1, LEF1, PDE4B, SIT1, GADD45B, BRME1, HSPB8, CRTC3, HOXC13, CLIP1, ANGPTL2, DTNB, PCDHA7, SLC49A4, CEBPA, WEE1, MYL7, ZNF837, TSHZ3, TMEM14B, CAMTA2, MICA, SYNM, DLGAP1, GPAT4, KRT86, BCL2, SLC25A30, NCKAP5, UVSSA, GABRA6, LAMC3, CDC73, CDC50A, RIF1, TMEM132A, PLAA, PLEKHG4B, AGPAT3, TMEM132D, SLC68A1, IKBKB, KIFC1, ARHGEF10, HTR3D, ZBTB9, TBL1XR1, ERBB4, DDIAS, KLHDC7B, GRM6, DHX38, GID8, LRRTM4, MST1R, PTEN, SLC9A1, PPP1R9B, CACNA1B, SLC22A1, KCTD13, FAM47C, HTRA3, ZNF335, LCE5A, MYOC, SYNJ2, SPEN, PYGB, ZNF16, AIF1, FREM2, ADCYAP1R1, DNAJC5G, SACK1H, DAAM1, ZNF610, C22orf23, LFNG, USP42, LRRC55, RAET1G, SLC7A14, OLFM4, COL12A1, CRYBG1, CARD11, IRAK1, MPST, LGI3, DUSP18, TOPBP1, ASXL1, ACVR1B, EIF3A, XKR4, S1PR5, CNGA2, GTF3C4, NPIPA2, SLC26A4, CLDN2, CTSF, ST8SIA1, EIF2S3B, AP3B1, TP63, MME, CUBN, APOB, BICD2, KCNJ9, CDH23, MCM3AP, OLFML1, KPRP, WASHC5, SGPP1, ZNF696, NRCAM, CILP2, ZBTB17, VPS13B, TENM1, GSX2, TNF, DNAH5, CELSR3, ADGRA3, TRIP12, CIART, KIAA0825, TMC1, NFKBIA, OR52J3, GRIN2C, B3GNT9, METTL8, PGCKA1, PRKCD, POMT1, SF3A2, AXIN2, TRIM38, TRRAP, VCPIP1, CLASP2, C3orf80, C8orf74, FOXD4L3, NFE2, KEL, PDZRN3, SELENOT, BARX1, GPATCH8, DDC, DUSP11, ZNF451, USPL1, TPM1, MRNIP, EDN3, STC1, EVA1A, NF1, H2BC4, IL15RA, GARIN5B, TAF6, CLPX, CD163L1, MUC12, VWA5B2, H2AC17, LATS2, ZNF556, VSIG4, EYS, WT1, ISOC1, LDOC1, TSPYL5, ALDH4A1, EHMT2, SLC13A4, IQSEC1, COL7A1, PDCD1LG2, DNAI1, HAO2, ACTB, LPA, RBBP6, PRRC2C, BPIFB6, SCML2, CNPY3, PIK3CA, TFF2, NEFL, NCDN, RBMX2, DHX29, STAP2, SACK1A, TSPYL6, MITF, LRP2BP, RBM24, PTK2B, EXOC4, HTT, FZD6, FAM120A, DNAJC28, LRRC61, HGF, SLC16A10, LAMA1, UBE2A, SCLT1, ADRB2, SHANK3, TSPY3, IFNGR1, METTL17, IPMK, RAD54B, SHE, ALDH18A1, CD19, CYB5D2, PLK1, CLDN23, HEATR5B, TNXB, TSLIG2, TNFRSF1A, MARCHF10, RFX1, PIK3C2A, ANKRD18B, BIRC3, PRKDC, SLC4A2, CNGB3, CNKSR1, TAAR6, MC1R, H4C16, ARHGEF17, PAX1, SALL1, SOX17, TP53BP1, TSC1, MAP3K14, PHF6, MET, ELMO1, XYLT2, NME7, MAN2B2, BCL11A, IRF2BP2, EVC2, SURF2, SPIRE2, HNF1A, ROS1, GSAP, SHROOM3, PCDHB16, EML3, BCL10, GCLC, CIC, FSCN1, USP37, RB1, CSPP1, GNAI2, BCAR1, EP300, PIM1, WWC3, SERPINB13, DDAH1, CADPS2, COL22A1, FAM32A, TAF1L, IL6, MTCL1, TEX9, ATN1, AFF1, POLD1, PDIA2, PCBP4, SMO, DEF6, JADE1, TARS3, HEPH, HNRNPF, SH3TC2, THBS4, CHAC1, MPL, UBQLN1, CCDC136, SYS1, SPIB, KCNJ15, NUP210, SLC38A9, CDH1, TMED8, PACSIN1, SAMD9, MUC2, SACS, OSBPL10, PKNOX2, CMTR1, GRK4, AFAP1, KRT33B, SH3RF1, BCR, CD80, ACTRT1, NR3C1, CFAP74, FRMPD1, SETD1B, NR1H2, ATP10D, SORBS2, MPP2, LRTM3, LIPE, HOXA1, ATRNL1, FIGNL1, PRKN, GPANK1, TMEM115, SAMTOR, LY75, TOPORS, ID2, FKBP6, SMARCA2, SLC38A10, ZNF646, CFAP61, CD200R1L, MATK, MDN1, CCND3, PPP1R3B, MYO1G, COL4A3, KCNS1, TENM4, SENP7, TACC3, STAB2, USP5, ITIH4, KRI1, TNRC18, OR10G4, MBTPS2, KIF24, HRNR, KLHL33, ZBED8, PTCH1, SOX9, CHMP4C, SLC20A2, NFKBIE, ECM1, PRRC2A, TWIST1, NUP214, TMX1, CD40, WWC1, OR10C1, PRG4, CDAN1, ZHX1, PCDHGA8, PCYT1A, PROSER1, PCK2, MAK, FAT2, INPP4B, SOWAHB, TNK2, EFHC2, CFAP46, HHLA1, TIGD3, PCDHGA7, ALMS1, IGIP, NF2, BRCA2, PPARGC1A, H2AC15, ROR2, ZNF677, LDLR, TAAR5, SERPIND1, HLA-DPB1, SPOP, GTF2E1, POLR3B, PRRT1B, RBIS, ATP10B, KIF6, FIGN, KLHL4, CD93, SLC38A11, CDK13, NGEF, PARM1, NECAB1, CALCR, RAG2, NCBP2AS2, ARHGAP30, XKR6, AMH, EDN1, IFT122, TNFRSF14, RDH8, FLT3, TWNK, TESK2, STK17A, CBL, FUBP1, F8, FBRS, CBLB, PCDHGA4, NPM1, CIZ1, CSMD2, RNF213, PPP6R2, ICA1, MID2, SIGLEC7, NAA80, ABHD6, ERCC6L2, DPEP2, MARK2, ALPL, ARMCX2, CSF1, XRN2, MRPL28, ACOT11, ALK, SASH3, GSTM4, CD274, CHRM5, KIAA1549, FAM47A, KDM5C, IFT54, SPIDR, ZC3H12D, OR1Q1, HHIPL2, SLC7A13, ID3, GLRA3, SLC12A3, ZNF746, SPINK5, LRRC53, ERBB2, MOV10L1, SLX4, RP1L1, RUNX1, SLC29A4, IGSF8, MUC6, RAB14, H1-4, ARHGAP36, TOX3, HEG1, STK11, SKIC2, AGL, PCDHB9, AFF2, NSD1, MSH3, SPINT2, SEC24C, SLC1A3, FBXO15, CDH8, ZBTB22, TUT1, CLCN4, NOX3, ETV1, HELZ2, AMER1, CIITA, AP1G2, HSPA12B, ESPL1, PRMT5, IL13RA2, XPNPEP2, STARD8, POLE, ACTR1B, HARS2, GRIN1, STX4, ADAMTS8, HECTD4, ZNF704, DMRT2, SLC22A6, CERS4, GANC, PGLYRP1, NDUFS1, SPAAR, KCNU1, RADIL, NLGN2, OR56A3, CEP112, ZNF182, TLN1, ZNF749, EPHB4, NPR3, OGDH, HR, SBK1, SMG5, HOXD1, PHLDA2, TMC2, BRD10, UBE3D, STK31, GRM1, ANKRD50, FBXW10, MYO3A, CNTN5, PLEKHO2, LAMB4, NXF3, DAG1, CHN2, VMP1, KRT6B, MROH7, GOLGA7, RBM15, CTSB, TPO, NOL9, SGSM2, ATRX, CROCC, FOXD1, DDX3X, IRF4, ARFGEF2, C2orf81, CDH20, ACAD11, MID1, MRPL57, ADGRF3, OTOP2, EGFR, LRP1, L3MBTL3, MRPL51, CD84, BICC1, CTU2, OR14A2, FNTB, ACSM1, PXDNL, MTMR7, ZNF318, NFKBIB, PTGFRN, INPP5E, OR2A25, FBXO17, BAZ2A, COL25A1, CUL7, DOCK4, FGFR3, EMCN, PLA2G4A, MYH7B, PIM2, M6PR, MAD1L1, HLA-DMB, RBM47, SLITRK5, NOTCH2, ZKSCAN2, SUSD2, FBXW7, MMP8, RUFY2, H2BC21, CD4, AKAP17A, CDKL5, P2RY6, LPO, KLHL14, AKAP11, PLA2G4F, AR, SF3A1, CEACAM1, PIGK, MPND, GRHPR, KAT6A, PPM1B, NCKAP1L, PELI1, NPY5R, RPGRIP1, IFT80, DEPDC5, PTPRT, ETS1, ZNF536, FBXO38, ANO8, RPRM, KCNA4, MEX3D, SPDYE6, UTP4, CNTNAP2, TMSB4X, MADD, GMCL2, PXDN, NEK8, PDE1C, C6orf15, ARID3C, CDKN1B, PPAN, ARHGEF6, ZNF462, YIPF5, CHRNB4, SLC44A2, JAKMIP1, LRP5, SLC27A1, SCUBE1, NPY2R, PPP2R1A, XPO1, KDM3B, DOCK8, ADCY8, RNFT1, UGT3A2, SPATA31E1, USP49, GATC, RALGAPB, NOTCH1, LRRN4, ADRB1, RFTN1, ARHGAP18, FBXL4, ICAM3, ACOX3, DPYSL4, ZACN, FUT5, NRL, TESK1, GFI1B, ANKRD42, YTHDC1, ASH1L, C19orf44, UPK3A, ZFX, TENM3, AP3S1, AGPAT2, USP17L7, AXIN1, RAC2, RPTOR, KCNT2, LAMP1, DRD4, TRPV5, SLC6A3, RECQL4, TAS1R3, TRERF1, ARSD, AGTPBP1, FOLR2, PITX1, SOX30, C5orf22, TAF1, BTBD2, LRIG1, OR2M2, TENM2, HLA-DMA, RBPMS, MUCL3, ATR, FSD1, TOGARAM2, JAKMIP3, ZNF644, BCL7A, JAK2, ESPN, TEK, ZNF804B, ARC, SLC9A4, NFKBIL1, AZIN1, TNFRSF9, SNED1, TRIOBP, GPR37, HBP1, ARID1A, PRAG1, GPR34, TIGD4, DAAM2, ATP1A4, LYN, LRRTM2, MYCBPAP, FOXC1, PLAT, STAG3, ACD, MPEG1, CHRNB3, ADGRA2, PTGER1, AKT1, CACNG8, EVPL, L3MBTL4, RC3H2, REL, ARHGEF5, ZNF529, RGS22, XKR5, UNC5D, DLX5, CBR4, NLRP3, SF3B1, KLHL21, CCBE1, KIRREL2, SRI, CCKBR, GALNT9, PHKA1, DEDD, ENTPD8, LRBA, FFAR1, MYD88, INTS2, CCT7, EIF2A, TTC21A, PHF7, DNAH12, DDX31, CRIPTO, NID2, HTR1A, PACS2, MTDH, IQSEC2, ADAMTS19, CBARP, PALM2AKAP2, ZNF775, BRINP1, TEX15, ZNF319, TANC2, AP1M2, TMEM200C, CSRNP2, TACC2, SLC34A3, CD79B, PTN, SPTBN1, MYO3B, PHACTR1, POMGNT2, TRPC4, NTM, NPIPB5, GATA1, UBQLN3, ART3, C16orf96, EBF1, MYOF, MGAT5B, CREBBP, FTSJ1, SLITRK3, PCBP2, ZBTB16, IDH1, H1-5, LCLAT1, PAX5, NFX1, MRPS18A, CTCF, ADCY3, CEP250, PPP2R3C, RDH12, CADM2, HIP1R, CDKN2A, ARMC5, CBLN1, BTG4, CSMD3, MEX3C, KLRG2, FAM43A, FCRL3, TOX, PHKA2, MGAM2, PLCD3, MSH6, INPP5A, RXYLT1, TUB, PRP4K, PRMT1, SLC29A3, NBEAL1, DHRS13, IL17RC, ABCC5, TCF12, TMEM47, LTBP1, MAOA, ZFYVE26, ABCB4, KIT, ZEB1, ALPK2, ASMTL, CHLSN, DENND4C, COL11A2, RUVBL2, MTCL2, CASP8, CNOT11, ACOT12, PRSS56, AVL9, UBN2, ESR1, ABL1, NLGN1, APC, ATP7A, VPS52, USP17L1, HES5, ABCA2, CHRM2, MAMLD1, SPTA1, C1orf56, MTIF3, GATB, CTBP1, BAP1, SERPINE3, TCF15, FGD6, DLG2, ITGAM, NDUFV3, GRIN3B, PKP4, PCDHA12, ATP4A, DRC10, MFSD11, SEC24B, KLF2, TSKS, FREM1, AFF3, ETV6, CYRIA, POFUT3, NCOA2, RBM28, BHMT, ZSWIM6, GRIN2A, FEZF1, RET, ETFA, ZNF229, SEC23IP, NYAP2, ZNF624, STX11, ASXL2, RRAGB, NPAS4, URB1, RAD50, ZSCAN26, FBXL2, PRSS36, OR1D2, RNF31, CFAP47, CPXM2, IGF2R, GAB3, CNKSR3, MAGEB16, MED12, SOCS1, SP2, TMEM175, NCAN, PIEZO2, CCDC22, EBAG9, SLC5A11, FZD3, LIMCH1, TLR4, SEZ6L, HARS1, ALDH8A1, USP31, ADNP, NEU4, BRAF, MTUS1, NVL, STIL, PCYOX1L, SUSD1, APC2, PSMB7, EPB41, KANSL1, TMEM131L, PNLDC1, SRL, FCGRT, CYRIB, FOXP3, SLC1A5, SPTAN1, AZGP1, MYO1B, MYO15B, SOX4, SRCAP, GAA, SPEG, SGCB, PCNX2, SATB1, CEP170, NAV3, ADAM9, MPRIP, NRSN2, PLEKHH3, ATF6B, INSRR, MYRF, ZNF618, RELN, COL15A1, FZD10, EPN1, PDGFRB, ICAM1, BMP2, WDFY3, DGCR2, COL21A1, STAT5A, NECTIN3, TTLL4, FRMD1, BTK, C1QTNF4, NHS, TMEM184A, POP1, DIMT1, ZNF324, EIF4A2, PBRM1, GRIA2, GNAS, GABRB1, CSF1R, OGFR, TUBA3D, IKZF1, HEMGN, SETBP1, PRUNE2, COL10A1, RGL2, PDZD4, ATP13A5, ADAMTS5, MGA, MAGEF1, UBR5, PCDHA3, STAG1, ALDH6A1, USP17L22, TENT4B, GPR153, NUDT22, MGAT1, ABCB6, SV2C, NBEAL2, H2BC12, UMOD, EGF, CEP290, L1CAM, OLFM3, FASN, CLTC, CDK20, C3, KMT2B, SLC3A1, MRPL45, GNAQ, FPGS, GRIN2B, YY1AP1, ZNF561, GNL3L, ENPP1, NR0B1, GRID2IP, FRMPD4, TCP11X2, PTPN21, PRPF40B, PATJ, NFKBIZ, KIF9, RHBDF1, MYC, F2R, PRPF8, ZNF786, TMEM135, EFEMP2, FRK, NOS3, MYORG, PCLO, ORC1, ZNF521, FZD9, ICE1, ADAMTS18, KNDC1, LONRF3, UNC50, RYR1, ZEB2, GHRL, UCN, DLG3, NCK1, SOX1, TCAF1, EPHA10, EDRF1, AMOTL2, SLC52A3, TLE1, BAG1, KIAA1958, VPS13D, MSH2, CCR7, HEATR1, TRAF7, SCUBE2, ADAT3, CPA2, OR6K3, LCK, NUP58, CHD7, CFAP69, DAPK1, GABBR1, TNN, CCT5, ACOD1, NOD2, ZNF292, IL16, C6orf136, CLSTN1, KRABD3, GAL3ST1, LRRIQ1, PTER, JAK1, ZFP57, CPZ, GIGYF1, PLIN4, ITFG2, NT5DC1, PLEKHG3, BGN, RHOA, BET1, THSD7A, TNIP3, SCARA3, PTAR1, PCDHA13, KLHDC10, IGLL5, DCX, ZBTB2, FKBP10, ZNF830, RINT1, FASTK, ADAM28, CASP8AP2, OR2G2, TSHZ2, ORMDL1, FRMD7, DKK4, KMT2D, ACAP3, ATP1B4, INO80D, FCHSD1, RHPN1, DMD, SV2B, CDCA2, GPR101, HTRA4, PDGFRA, SLC5A1, CD68, CTNND2, NSD3, PMS1, PTPRD, TBCEL, ITPKB, IL2RB, GGT5, DQX1, PTPRQ, EXPH5, HERC3, ABCF3, SPMIP4, SLITRK2, P3H2, PCDHGB1, FOXD4L4, PPP2R5E, OSCAR, DSCAML1, KL, TCHH, RIPPLY3, KLF13, HM13, POMGNT1, LGALS9B, BLTP2, LOXL4, ARHGAP4, FZD1, ITGAE, SMAD1, VAX2, OAF, MEIOSIN, CSMD1, NOP9, CD86, RYR3, SETD2, DNAH9, HVCN1, ADCY10, HSPA5, DNAH1, TCF25, PCNT, PDPR, STAT3, SMYD3, NAT8, ANKS1A, TM9SF1, TERT, H2AC6, ARHGEF11, DCAF8L2, IPO8, SUSD5, NTNG1, UBR4, KIAA0586, ATM, ARID5B, THOC6, ARAP1, KLF1, ZNF827, LEFTY1, MAP3K1, NUP205, PAN3, KIAA0232, ARID2, CIRSR, EMC2, SEC16A, MAL2, GLG1, PKHD1, DKK2, KCNJ8, FLCN, GOLGB1, TET2, APBA1, CEP72, MPP3, ATP2C1, COX18, WDR19, FBXO11, ODAD4, TINAG, ATG3, BTG2, ENTPD4
